Paper: PMC8115911
Source: Rummagene, which extracts columns of genes from supplementary tables. Genes are given as human symbols even where the study used another organism, and not in the table's order.

Column: fimmu-12-589095.nxml--Cytokine
Caption: sources, target cells, and primary immunobiological effects of the above-mentioned cytokines are shown in **Table 1**  Cytokines in COVID-19IL-1αIL-1βIL-2IL-7IL-9IL-8IL-10BFGFGCSFGM-CSFPDGFVEGFIFN-γIP-10MCP-1MIP-1-αMIP-1-βTNF
Genes (10): FGF2 IL9 VEGFA IL7 CCL2 CSF3 TNF CXCL10 IL10 IL2
